Gene lists read by software from the paper's tables and supplementary files (Rummagene). Names were converted to human gene symbols, whatever the organism studied; row order is not kept.

Genes (147): ABCB10, ABCC11, ABCC5, ABCC8, ACLY, ACSL4, AURKA, AURKB, BACE1, BACE2, BEST2, CALU, CASP1, CASP3, CAV1, CAV2, CAV3, CCDC88A, CDK1, CDK5, CEP89, CIRBP, CIT, CLMN, COL4A1, CPT1C, CRB1, DBH, DDO, DMD, DRP2, DSCAM, DSCAML1, DST, DUSP23, DVL1, DVL2, DVL3, EIF2AK4, EIF4E, EIF4H, EIF5A, FGFR1, FGFR2, FGFR3, FGFR4, FLNA, FRMPD2, FUS, GAS2L1, GAS2L2, GFPT1, GLUL, HSPB1, HSPB6, HSPB8, JAG1, JAKMIP1, KIFC3, KLC1, KLC2, KLF7, LAMA1, LAMA2, LAMA4, LAMA5, LAMB1, LAMB2, LMNB2, LRIG2, LRP1, LRP1B, LRP2, LRP4, LRP6, MACF1, MAP1A, MAP1B, MEGF10, MEGF11, MTPAP, MTSS1, MYH1, MYH10, MYH3, MYH9, MYO5A, MYO5B, MYO5C, NDUFS2, NOTCH1, NOTCH2, NOTCH3, NOTCH4, NTN4, OBSL1, ORC1, ORC5, PA2G4, PCNA, PLK1, PLK2, PPM1E, PSAP, PTCHD1, PUM1, PUM2, RANBP1, RANBP2, RARA, RBFOX1, RBFOX3, RBM3, RPL28, RPLP2, SENP2, SENP3, SENP5, SEPTIN1, SEPTIN2, SEPTIN4, SEPTIN5, SEPTIN6, SEPTIN7, SEPTIN8, SESTD1, SLC2A1, SLC2A3, SLC35A2, SPARC, SRR, SSBP1, SSR2, STAR, SYNE1, TENT2, TFPI, TMED5, UBB, UTRN, VPS29, VPS33B, WNT11, WNT16, WNT9A, YBX2, YBX3
Column: 41598_2019_56908_MOESM5_ESM.xlsx-Mammalian_Ortholog-Unnamed_3
Caption: Dataset 4

Genes (143): ABCB10, ABCC11, ABCC5, ABCC8, ACLY, ACSL4, AURKA, AURKB, BACE1, BACE2, BEST2, CALU, CASP1, CASP3, CAV1, CAV2, CAV3, CCDC88A, CDK1, CDK5, CEP89, CIRBP, CIT, CLMN, COL4A1, CPT1C, CRB1, DBH, DDO, DMD, DRP2, DSCAM, DSCAML1, DST, DUSP23, DVL1, DVL2, DVL3, EIF2AK4, EIF4E, EIF4H, EIF5A, FGFR1, FGFR2, FGFR3, FGFR4, FLNA, FRMPD2, FUS, GAS2L1, GAS2L2, GFPT1, GLUL, HSPB1, HSPB6, HSPB8, JAG1, JAKMIP1, KIFC1, KIFC3, KLC1, KLC2, KLF7, LAMA1, LAMA2, LAMA4, LAMA5, LAMB1, LAMB2, LMNB2, LRIG1, LRIG2, LRP1, LRP1B, LRP2, LRP4, LRP6, LSM14A, MACF1, MAP1A, MAP1B, MEGF10, MEGF11, MTPAP, MTSS1, MYH1, MYH10, MYH3, MYH9, MYO5A, MYO5B, MYO5C, NDUFS2, NOTCH1, NOTCH2, NOTCH3, NOTCH4, NTN4, OBSL1, ORC1, ORC5, PA2G4, PCNA, PLK1, PLK2, PPM1E, PSAP, PTCHD1, PUM1, PUM2, RANBP1, RANBP2, RARA, RBFOX1, RBFOX3, RBM3, RPL28, RPLP2, SENP2, SENP3, SENP5, SESTD1, SLC2A1, SLC2A3, SLC35A2, SPARC, SRR, SSBP1, SSR2, STAR, SYNE1, TENT2, TFPI, TMED5, UBB, UTRN, VPS29, VPS33B, WNT11, WNT16, WNT9A, YBX2, YBX3
Column: 41598_2019_56908_MOESM5_ESM.xlsx-Mammalian_Ortholog-Unnamed_4
Caption: Dataset 4

Genes (134): ABCC3, ABCC5, ACLY, ACSL4, ANAPC5, BOP1, CALU, CEP89, CIRBP, COL1A1, COL4A1, COL4A2, CPT1A, CPT1C, CRYAB, CSTF1, CTSA, CTSD, CTSF, CTSL, DST, DUT, EEF1B2, EEF1D, EIF4E, EIF4H, EIF5A, EWSR1, FASN, FNDC3A, FNDC3B, GAA, GAPDH, GAPDHS, GCC2, GLUL, GMPPA, H1-0, H2AC13, H2AC16, H2AC20, H2AC25, H2AC4, H2AC7, H2BC1, H2BC11, H2BC13, H2BC14, H2BC4, H2BC6, H2BC7, H3-3A, H3-3B, H4C1, H4C11, H4C12, H4C2, H4C3, H4C4, H4C6, H4C8, H4C9, HSPB1, KLC1, KLF7, LAMA5, LAMB1, LAMC1, LMNA, LRP1, LRP1B, MACF1, MAP1A, MAP1B, MYH1, MYH10, MYH3, MYH9, MYL12A, MYL12B, MYL9, MYO5A, NDUFS2, NIFK, NOP56, NOTCH2, OBSCN, PDIA6, PLEC, PLK2, PPL, PSAP, PUM2, RANBP1, RBM3, REEP5, RNPS1, RPL11, RPL28, RPL29, RPLP2, RPS16, RPS24, SCCPDH, SCPEP1, SENP2, SENP3, SERBP1, SERINC1, SERINC3, SLC2A1, SLC35A2, SMC6, SNAPC3, SOS1, SOS2, SPARC, SPEG, SRPRB, SSBP1, SSR1, SSR2, SSRP1, STOML2, TMED5, TTN, UBB, UQCRC2, USE1, VPS29, VPS33A, YBX1, YBX3, YIPF5
Column: 41598_2019_56908_MOESM5_ESM.xlsx-axon_seq-Unnamed_3
Caption: Dataset 4

Genes (132): ABCC3, ABCC5, ACLY, ACSL4, ANAPC5, BOP1, CALU, CEP89, CIRBP, COL1A1, COL4A1, COL4A2, CPT1A, CPT1C, CRYAB, CSTF1, CTSA, CTSD, CTSF, CTSL, DST, DUT, EEF1B2, EEF1D, EIF4E, EIF4H, EIF5A, EWSR1, FASN, FNDC3A, FNDC3B, GAA, GAPDH, GAPDHS, GCC2, GLUL, GMPPA, H1-0, H2AC13, H2AC16, H2AC20, H2AC25, H2AC4, H2AC7, H2BC1, H2BC11, H2BC13, H2BC14, H3-3A, H3-3B, H4C1, H4C11, H4C12, H4C2, H4C3, H4C4, H4C6, H4C8, H4C9, HSPB1, KLC1, KLF7, LAMA5, LAMB1, LAMC1, LMNA, LRP1, LRP1B, MACF1, MAP1A, MAP1B, MYH1, MYH10, MYH3, MYH9, MYL12A, MYL12B, MYL9, MYO5A, NAP1L4, NDUFS2, NIFK, NOP56, NOTCH2, OBSCN, PDIA6, PLEC, PLK2, PPL, PSAP, PUM2, RANBP1, RBM3, REEP5, RNPS1, RPL11, RPL28, RPL29, RPLP2, RPS16, RPS24, SCCPDH, SCPEP1, SENP2, SENP3, SERBP1, SERINC1, SERINC3, SLC2A1, SLC35A2, SMC6, SNAPC3, SOS1, SOS2, SPARC, SPEG, SRPRB, SSBP1, SSR1, SSR2, SSRP1, STOML2, TMED5, TTN, UBB, UQCRC2, USE1, VPS29, VPS33A, YBX1, YBX3, YIPF5
Column: 41598_2019_56908_MOESM5_ESM.xlsx-axon_seq-Unnamed_4
Caption: Dataset 4

Genes (69): ABCC8, ARHGEF2, AURKC, BOP1, CASP4, CCDC88A, CIRBP, CLEC2L, COCH, CPSF4, CSE1L, CSTF1, CYP4X1, DIMT1, EEF1B2, EIF2AK4, EIF4E, EWSR1, GAA, GALNT17, GALNT9, GCC2, GFPT1, GSPT2, JAKMIP1, JAKMIP2, KBTBD4, LAMB1, LRIG2, LRRFIP2, MAD2L1, MAN1B1, MAP1A, MAP1B, MEX3C, MTRR, MYO5B, NCAPD3, NET1, NOP56, OGFOD1, ORC5, PLK2, PPM1E, PUM1, PUM2, RANBP2, REEP6, RNPS1, RPL28, RPS16, SENP2, SENP3, SENP5, SEPTIN1, SEPTIN11, SEPTIN7, SERBP1, SERINC1, SERINC2, SKP1, SLBP, SLC2A3, SNAPC1, SRR, TRUB1, VPS33A, VPS33B, YIPF5
Column: 41598_2019_56908_MOESM5_ESM.xlsx-Cajigas_neuropil-Unnamed_3
Caption: Dataset 4

Genes (67): ABCC8, ARHGEF2, AURKC, BOP1, CASP4, CCDC88A, CIRBP, CLEC2L, COCH, CPSF4, CSE1L, CSTF1, CYP4X1, DIMT1, EEF1B2, EIF2AK4, EIF4E, EWSR1, GAA, GALNT17, GALNT9, GCC2, GFPT1, GSPT2, JAKMIP1, JAKMIP2, KBTBD4, LAMB1, LRIG2, LRRFIP2, MAD2L1, MAN1B1, MAP1A, MAP1B, MEX3C, MTRR, MYO5B, NAP1L4, NCAPD3, NET1, NOP56, OGFOD1, ORC5, PLK2, PPM1E, PUM1, PUM2, RANBP2, REEP6, RNPS1, RPL28, RPS16, SENP2, SENP3, SENP5, SERBP1, SERINC1, SERINC2, SKP1, SLBP, SLC2A3, SNAPC1, SRR, TRUB1, VPS33A, VPS33B, YIPF5
Column: 41598_2019_56908_MOESM5_ESM.xlsx-Cajigas_neuropil-Unnamed_4
Caption: Dataset 4

Genes (19): CELF3, HNRNPC, HNRNPCL1, KHDRBS1, KHDRBS2, KHDRBS3, LIN28A, PABPC1, PCBP2, PPRC1, PTBP1, RALY, RBM28, RBM5, RBMS3, SAMD4A, SRSF10, TIA1, U2AF2
Column: 41598_2019_56908_MOESM6_ESM.xlsx-Motifs-Synapse_expressed-motif_alt_ID
Caption: Dataset5

Genes (11): KHDRBS2, KHDRBS3, LIN28A, PABPC1, PPRC1, RBM4, RBM5, RBMS3, SRSF1, SRSF2, SRSF9
Column: 41598_2019_56908_MOESM6_ESM.xlsx-Motifs-_Synaptic_DEGs-motif_alt_ID
Caption: Dataset5

Paper: PMC6937282
